Paper: PMC9654055
Source: Rummagene, which extracts columns of genes from supplementary tables. Genes are given as human symbols even where the study used another organism, and not in the table's order.

Column: jcm-11-06335.nxml--Antibody
Caption: 72 °C (extension) followed by melting curve analysis. The primers for genes of interest (**Table 2**)  Forward and reverse nucleotide sequences used for the gene of interest in a quantitative real-time polymerase chain reaction (qRT-PCR)CD68CD86CD206CD40IL-6TNF-αIL-1β
Genes (8): CD163, CD63, CD68, CD86, IL6, MPO, MRC1, PTPRC

Column: jcm-11-06335.nxml--Gene_Name
Genes (5): CD40, CD68, CD86, IL6, MRC1
